Paper: PMC4350345
Source: Rummagene, which extracts columns of genes from supplementary tables. Genes are given as human symbols even where the study used another organism, and not in the table's order.

Column: oncotarget-05-12593-s001.pdf-5-symbol
Caption: AIII. The same distribution of subtypes was also found on GSE16011 and REMBRANDT databases (**supplementary Figure-1A**)
Genes (29): COL1A1, CD248, BMP1, EIF4E2, TPM4, LOXL2, NRM, ECE2, CMTM3, FBLIM1, HSPG2, PLEKHG2, ZYX, COL4A2, TNFRSF12A, COL3A1, FKBP7, P3H1, PDLIM7, SERPINH1, PMM2, CD93, PPP1R18, COL4A1, IPO4, LAMC1, FLNA, NXT1, SBNO2

Column: oncotarget-05-12593-s001.pdf-7-symbol
Caption: AIII. The same distribution of subtypes was also found on GSE16011 and REMBRANDT databases (**supplementary Figure-1A**)
Genes (33): CD276, IKBIP, LMNA, POTEF, NOX4, CSNK1D, TK1, COL1A2, GABPB1, MYO9B, CD151, CEP55, PLEK2, WDR1, RRM2, TMEM45A, KDELR2, EIF4EBP1, SHCBP1, LRR1, COL6A2, COL5A1, C1QTNF6, MMP2, KIF20A, IGFBP4, EMILIN1, HTRA3, SNX5, SHC1, TRIP10, SRPX2, PFN1

Column: oncotarget-05-12593-s001.pdf-9-symbol
Caption: AIII. The same distribution of subtypes was also found on GSE16011 and REMBRANDT databases (**supplementary Figure-1A**)
Genes (35): COL6A2, RAB42, WEE1, RHOC, ZFAND3, FNDC3B, IL10RB, HJURP, TCF3, EVA1B, ENG, COL18A1, TIMP1, IFRD2, TUBA1C, BGN, ATL3, DLGAP5, BIRC5, NRP1, CENPM, PLSCR3, CLIC1, CMTM3, SEC61A1, SDC1, TAGLN2, TUBB6, PLOD3, PLAU, AURKA, GTSE1, LMNA, BAK1, UBE2C

Column: oncotarget-05-12593-s001.pdf-11-symbol
Caption: AIII. The same distribution of subtypes was also found on GSE16011 and REMBRANDT databases (**supplementary Figure-1A**)
Genes (36): MAPKAPK2, CDCA2, PDLIM1, MMP9, MMP11, FAM20C, CHEK2, ZDHHC18, ECSCR, CCNB2, CNIH4, PLOD1, DDX39A, COL18A1, SYDE1, TEAD4, NT5DC2, NOX4, AFAP1L1, HM13, SNRPB, TP53I3, CDK2, FBLIM1, TMBIM6, UBE2J1, MELK, MPZL1, EIF4A1, BUB1, MAN2B1, THBS3, ERICH4, TGFBI, BMP1, PCOLCE

Column: oncotarget-05-12593-s001.pdf-13-symbol
Caption: AIII. The same distribution of subtypes was also found on GSE16011 and REMBRANDT databases (**supplementary Figure-1A**)
Genes (34): JMJD6, COL5A1, DCPS, MPZL1, CD63, MRC2, PRKD2, FN1, BCL2L12, CALD1, RUNX1, UGGT1, CALU, CDC45, SLC52A2, VKORC1, NDC1, ITGA1, TSPAN4, TCF19, ITGB3, HAUS8, CENPA, KDELR1, PTGIR, PCLAF, JAG1, ANXA2, PGAP6, GPX8, TRAM2, HYAL2, VIM, P4HB

Column: oncotarget-05-12593-s001.pdf-15-symbol
Caption: AIII. The same distribution of subtypes was also found on GSE16011 and REMBRANDT databases (**supplementary Figure-1A**)
Genes (32): ZPR1, COL6A1, ATP6V0A2, NCAPG, IFI30, KDELR1, FSTL1, LOXL1, NDC80, ELOA, MYL6, CDCA4, SKA1, PML, CERS5, PLEKHA4, CHST14, FAM20A, NUP37, PIMREG, TACC3, NIP7, RRP36, SPOCD1, TPM2, TP53RK, VIM, GPX7, AMOTL1, SLC75A1, IGFBP2, MANF

Column: oncotarget-05-12593-s001.pdf-17-symbol
Caption: AIII. The same distribution of subtypes was also found on GSE16011 and REMBRANDT databases (**supplementary Figure-1A**)
Genes (36): DNMT3A, MYL6, AURKB, PHC2, GDF15, NES, NECTIN2, CCNA2, NUDT21, CALR, KIF4A, OSTC, RAD51, P3H4, ITGA5, HLX, ASB1, MGME1, GPX8, PPIB, RIT1, ANGPT2, CHPF2, FAM20A, ITPRIPL1, PGLS, MYBL2, MAPKAPK2, POLD1, MMP19, COXFA4L2, SNX12, FNDC3B, MMP14, PLK1, SELENON

Column: oncotarget-05-12593-s001.pdf-19-symbol
Caption: AIII. The same distribution of subtypes was also found on GSE16011 and REMBRANDT databases (**supplementary Figure-1A**)
Genes (36): E2F7, ENPEP, VEGFA, EHD4, GUSB, S1PR2, LOX, ESPL1, ORAI1, MCM5, BCL3, KDELR2, CDCA8, COLGALT1, SLC60A2, LAMA4, EIF4A1, GLA, PTK7, GMPPA, PLK1, YBX3, TRIOBP, PLAUR, PRDX4, STAT3, ADAM12, TPM2, ETV6, KNL1, MGAT4B, SPOCD1, TPX2, NID2, ARHGAP11A, KIFC1

Column: oncotarget-05-12593-s001.pdf-21-symbol
Caption: AIII. The same distribution of subtypes was also found on GSE16011 and REMBRANDT databases (**supplementary Figure-1A**)
Genes (37): ESCO2, LUM, RNF114, PPP1R14B, HEATR1, CKLF, S100A11, KIF2C, RBL1, ALG9, PTTG2, NDC80, TUBB, CDCA2, AMIGO3, TGIF1, LAMB1, UBE2H, EIF4A1, MAP3K20, PXDN, MYO1C, MYH9, NID1, PBK, CTHRC1, PLVAP, NCLN, PABIR2, FRMD8, PTTG1, UCK2, ASXL1, BORA, CASP5, CNN2, CASP6

Column: oncotarget-05-12593-s001.pdf-23-symbol
Caption: AIII. The same distribution of subtypes was also found on GSE16011 and REMBRANDT databases (**supplementary Figure-1A**)
Genes (22): CALD1, PTPN7, TBX2, TMEM248, CMTM6, TSPAN4, MIMS2, KCTD10, SH3GLB1, CATSPER1, NUSAP1, FKBP11, DPH3, CDC20, CASP2, MTFR2, COQ2, CENPW, CCNB1, KIRREL1, FN1, GPX8

Column: oncotarget-05-12593-s002.xlsx-dysregulated_genes-Step1-Higher_expression
Caption: and 493 down-regulated genes were identified in the step2 from AII to AIII (Figure-1B, **supplementary table 2**)
Genes (1269): NEXN, SLC25A37, PYCR1, PLCG2, RAD52, VIPR2, MOV10, ANKFY1, ZNF112, RSF1, AKAP13, SERPINI2, TARS1, DHX57, RRAS2, MYCBP, HEY1, ALDH9A1, PAXBP1, AFG2A, JAK2, DPH6, CSMD2, ZCCHC7, UBA6, MOB1A, BTBD7, FUBP3, ACSM5, PABIR2, CRB1, WRN, BMPR1A, LRRC75B, CNOT2, PARD3B, DEDD, STAT3, MAP3K7, CBFB, ADAM9, SIM2, RREB1, RGS10, HAUS5, BRME1, PRMT3, CALU, SF3A1, ZNF586, MED14, TRIOBP, USP42, SCAMP2, FER, HNRNPM, MMP16, CSGALNACT2, PDCD6IP, LYPD1, TAGAP, ACOX1, XPO6, SPAG9, ELF2, CDS2, PABIR3, XRN1, NAA16, SETD6, FCGR3B, ZNF140, SP140, STAM2, LAMA5, SON, RPS6KB1, FN1, LFNG, DDAH2, LARS1, FAM120A, ZNF22, CNTRL, BAZ2B, MTNAP1, TCF7L2, ORMDL1, CEP135, SEPHS1, TXLNG, MS4A4A, POGK, DCLRE1B, ATOSA, KPNB1, IPO4, KDM5B, MTSS1, CHFR, ERGIC3, TNIP1, BPTF, GNL2, YAP1, LIMA1, PCBD2, TRIM4, SYNJ2BP, DYNC2H1, MKI67, SPG11, PBLD, AIMP1, SPARC, TMEM87A, TFPI, DSEL, E2F6, LRP1, ETV6, PAICS, IGSF6, MEMO1, HFM1, ARID2, CSNK1A1, NRM, ARPC1B, UBE2I, METTL14, RTKN, ACTB, PIGF, CCNL2, NSMAF, PCMTD1, DDX52, SLC24A1, KLF3, EGFR, MESD, TASOR2, ANO6, MAML2, INO80, CDC14A, RBM10, P4HB, SMC5, COL20A1, RBM5, MTHFD2L, ZNF709, SLC7A6OS, FOXN3, NANOG, LMAN1, SLC39A6, BMP2K, DCTN5, LSM14A, METTL4, DDX46, MELK, KIF1B, SMC1A, TMEM131L, DNAAF5, MIMS2, DKC1, PAPSS2, LCAT, PSMF1, BCL6B, ANKRD13A, CBR4, STK38L, POLR3B, MPZL1, ATP13A4, NID1, PSME3IP1, U2SURP, PXDC1, ZNF286A, NIN, LPAR5, MAP3K2, ANTXR2, XPO5, CEP44, RARS2, MCM3AP, INTS9, DTL, STYXL1, DENND2B, CD69, QKI, SETD5, LCP1, FDXACB1, UBXN1, EEF1G, ASPM, KANK2, COQ4, TMED5, INTS10, DDX59, FHL1, WDR35, FAM120C, ABCA1, SMG8, SAXO6, CCDC174, WDR26, OGFOD3, ZNF500, PSMB9, CSTF2, SLC38A10, SPTSSA, NKIRAS2, MYCL, FAT1, ABHD4, ZNF783, PPFIA1, TSC22D4, NFATC2IP, DLG5, DCAF7, MXD4, SRSF7, SSPN, DST, ARIH2, GRN, PLRG1, UCP2, ESCO1, C3orf38, GNA13, FMNL3, RESF1, CDK13, IRF9, C1orf56, WHR1, ZNF93, CSPG4, MACROH2A1, DUS4L, KLHL36, DDX23, CLEC4A, PTPRE, STX6, CCNK, SLC12A4, ZSCAN30, NUP188, CSTA, RBM7, CCDC77, TSEN54, MCPH1, ZNF547, PCSK7, MKLN1, TGFB1I1, TMEM80, ASF1A, PRP4K, SZT2, BTG1, NRP2, MFF, NAT9, ZNF30, TBC1D5, TET3, AVIL, GM2A, DAXX, REEP4, ELMOD2, ARID1A, LYN, HERC4, GOLM2, DMAC2L, TRIM33, PCNX4, CMKLR1, HAVCR2, NFIA, WEE1, UBTF, ATP10D, ZNF227, EXOSC10, ZNF681, APPL2, PAPPA, ANGPTL2, PRCP, ZCCHC10, SNX7, MFNG, TRMT10B, SLC66A1, CCDC15, FNDC3A, TMEM43, C1QL1, ALKBH2, ZSCAN29, ARHGAP6, ARHGAP15, RBPJ, IL17RD, STK17B, MSH6, TNRC18, AFF1, DIPK1C, VARS2, PTCH1, DHRSX, YLPM1, USP37, PLCE1, NLRP3, CHD9, TCERG1, KDM5A, NFATC1, KRCC1, SLC67A2, PCBP2, SUSD6, TXLNA, NOTCH2, PPP6R3, PPP1R3B, HAS2, GTF3C3, REL, DDX60, SYF2, RBM34, RELA, DHX9, INPP5D, NCOA3, SPATA9, RC3H2, SLC26A7, ZNF12, BMP1, SLC35B3, ZMAT1, POLR3E, IPO9, ZBED5, TNKS, UBXN4, MTPAP, PFKFB3, PCYT1A, MIB1, AMFR, H6PD, PRKDC, EMSY, EBF1, MLXIP, ITGB8, ANKIB1, BIRC5, TTLL4, AASDH, APOBEC3G, SCD5, CMTM3, TCEA1, CD44, DHX29, DCAF13, BMPR1B, NEK1, CASP9, TIMP3, CEP162, ANP32B, RAB20, CPSF6, DENND1B, ALKBH1, AHNAK, SYNRG, MED26, ZNF45, ELP4, PCNX1, SYNE2, LTBP3, ALCAM, NKAPD1, MYD88, EEF1D, RBM6, CALCRL, MSL2, PGGT1B, LIX1L, TET2, PHKG1, CDCA7, GK5, LAIR1, EFCAB14, AAMDC, DBI, CDC23, SNX18, ANAPC4, CMTR2, DDX31, CDC14B, RCC2, ITGB1, CIRBP, SLC1A4, PM20D2, RPS2, EXOC7, ACTR5, PBRM1, NAGA, GPATCH2, PHACTR4, EGLN1, ZNF638, GOLGA4, KRIT1, OSBPL7, LAT2, USP18, ZNF3, FAM120B, NEDD1, ATG3, RNFT1, KRI1, HLA-DQB1, TRIP11, KCTD15, PRKD3, SKIL, MACF1, IFI44L, LST1, RAB3IP, CLEC7A, WRAP73, GTPBP1, GSTCD, MED12, ZNF44, RHBDD3, TNC, CDKL3, NKTR, PTPN2, SCN3A, RBBP8, GXYLT1, NEK8, HDGF, EIF4A1, FYB1, PHF19, RAP2C, ZSCAN9, MED13L, GOLM1, DYNLT2, PLPP4, C6orf89, ASXL2, DHX15, ZNF518A, RCOR3, SLF2, DTYMK, TANK, MCMBP, C22orf23, RCOR1, NHLRC2, OSGIN2, RPL30, PLSCR1, TMF1, ABCC6, POLR2J, LRRC37A2, RPL37, ZNF254, PEX1, GNAI3, ANKRD10, WNT5A, SREK1, TARBP2, ZNF318, TNFRSF21, RB1, ZNF655, PRDX4, ABI1, SEMA4B, GLCCI1, SMCHD1, SCAF4, SORBS3, SORBS1, NMNAT1, SCAF11, PHF21A, BLOC1S5, ARHGAP17, LPP, GRHL3, MSI2, NIPBL, TIMP4, DESI2, RAVER2, HLA-C, TLE3, PAK2, RAB31, WLS, PRRC2C, CDC25B, P3H4, KIF2C, SPON1, MED13, SYNCRIP, LAMA4, NUPR1, MDM4, ITPRIPL2, METAP2, TLR2, DIMT1, FGF2, ZMYM1, GORASP1, QSOX2, BLTP3A, TRIB3, KDELR2, MFAP3, SOX4, CCDC66, TTC17, NUDT1, F2R, ZNF621, TIAL1, RASA4, IDH1, SLC25A21, PRTG, CYFIP1, IL33, HM13, ASAP3, NONO, HAPLN1, ZNF326, EIF3B, ZNF197, HLA-B, PRKD1, ACP6, RBM39, CCND1, SPECC1L, SZRD1, PTGS1, ME2, TIA1, UNK, SPRTN, EIF2S2, SCARF2, ZNF611, SLC9A9, MSR1, MYT1, TMEM119, ZNF585A, HNRNPD, CELF2, SLCO2B1, C3AR1, ATP6V0A2, SLC39A14, APC2, REC8, TP53RK, DISC1, ANKRD22, ZNF599, DIDO1, ACBD5, CSNK1D, VIRMA, CCDC80, TXNIP, GINM1, ANAPC1, GUSB, ITGB2, GGA2, ZXDC, MRM2, NAGLU, CBLL1, CFLAR, AKAP9, THADA, STK33, IGFBP7, SMAD5, ZNF564, SMOC1, CREB1, KIAA0040, TMEM170A, ZBTB47, BARD1, IFIT5, DOCK8, COQ8A, SAMD9, C4orf46, MYNN, ZBTB20, BRCA2, MMRN1, LDLRAD3, KRR1, MCM5, PALLD, DDR1, SNX2, CLNS1A, APPL1, CTNND1, COPB1, TEAD1, DDX3X, DLL3, DDX42, PIGG, KYNU, CPSF4, DEF6, PLTP, SLC44A1, EWSR1, TSPAN12, SLC31A1, RPE65, TRABD, GAS1, SORD, SF1, SETD2, VEPH1, COX15, PDLIM5, PCDHGA3, ANXA5, NUP107, TBL1X, USP34, HFE, MTHFSD, MYO1F, ZNF75D, PRKRIP1, MTAP, CD9, NUMA1, SLC30A7, ZNF738, RBBP6, ST13, DFFA, FGFR1, ZNF256, PLCD3, TOX3, LUC7L3, MTF1, RBM25, TMEM138, GABPB1, ASCC1, PPARA, ENTR1, DSE, TULP3, CASK, BCL10, PIGO, RPL3, TFEC, KTN1, APOM, ENAH, MAVS, ETV1, PABPC4, ZNF703, KANSL1L, HMOX1, CEP83, AMOTL1, AASS, UBR5, EDNRB, ERBIN, CDKN2A, SERBP1, RPL17, ZFP36L1, MITD1, NECTIN2, DTNA, NAV1, ELOVL5, EIF3F, TOR1AIP1, CHD7, RASSF4, UPF3A, PEAK1, SMAD4, PLIN3, TP53INP1, OLIG2, TCF3, ALMS1, CBX5, ZNF546, PON2, BCL2L11, SP1, MORC4, S100A11, ANTXR1, ARMCX4, PHLDA1, ZNF502, NUP88, ZNF230, TMED1, GNG5, QSER1, G3BP1, ARRDC3, BCHE, PGM2, KIN, FIBIN, NT5DC2, PAXIP1, CUEDC1, MIIP, FAM91A1, ZNF664, HIPK2, KCNQ1, FLNA, LYPLA1, CCDC14, GRIK2, DCLK2, HELZ, KMT5B, ALDH3A2, CTDSPL2, HPS4, TCF12, CSRP2, COMMD4, IFI44, WDR19, CXCR2, DNAAF4, STK32A, BCCIP, ILF2, MMP2, CYBB, YTHDF3, GMNN, SUV39H2, C11orf65, CPSF7, ZNF114, HELLS, C6orf62, DNPH1, ISY1, OBSL1, XTBD1, RGS12, SPACDR, LRP6, ANKRD28, DBR1, CYP2B6, FCER1G, MIS18BP1, FYN, CASC3, CHDH, SPPL2A, EIF3A, SMC2, AGO1, RIPOR3, GRIK3, BRWD3, LPXN, DCP1B, B4GALT4, GABPA, GAA, FANCM, TRRAP, RCL1, KIAA2013, APH1A, RUNX1, DDOST, EBI3, CCS, GNA12, ZBTB35, GCC1, ZC3HAV1, GNL3L, SRSF11, MANEA, HAUS1, APOL6, MAPK7, CORO7, WSB1, TGDS, POLA1, SMARCB1, TRIM26, AOAH, CTNS, SINHCAF, ELP2, ELF1, EIF4EBP2, AK2, TNFRSF19, NFKBIZ, MDC1, RBFA, OSGEPL1, NBN, PDGFRA, SBF2, GALNT1, NRF1, MED23, SCRN3, SNRNP40, ZBED1, PCLAF, KLHL13, IFIH1, DDX17, HIBADH, RIPK2, RAB10, VWA5A, APOE, PABPC1, ZNF20, TUG1, NPHP1, BRMS1, CTTNBP2NL, SLC43A3, OGFRL1, IMMP2L, SLC44A5, PRORP, DHX40, FREM1, LRBA, LEPROT, NUP42, RFX7, CYSLTR1, MED17, MST1, NOL8, NXT1, TMED10, ILF3, NOB1, PGAP1, SPPL2B, PHF20L1, FAAP100, ZC3H14, PKN2, ZNF654, UGGT2, ICE2, KCNN3, INTS14, BOC, IQCK, CASP1, EML4, IFNAR2, MEX3C, TRIM27, ACAA1, CDAN1, FOXO1, ZNF107, HEATR3, RIPK1, ARHGAP24, CFAP70, LTO1, MLH1, LBR, DUS3L, RECK, FNDC3B, COX20, HP1BP3, MICALL1, PNISR, GOLGA1, CLEC2D, NSRP1, MGAT4A, LMAN2, CRTAP, DCAKD, FLII, EEF1A1, ALOX5, MTA1, SRSF1, CEP70, TARDBP, VAV2, FBXO30, ZCCHC8, PAPOLA, ZFP62, BTN2A2, PTBP1, ARHGDIB, ITSN1, TAF1C, SH3BP2, NES, PCGF2, SPIRE1, MAP4K5, KNL1, NMD3, SALL3, ZNF581, RMDN1, ATP8B4, AGO4, TNPO1, ZNF70, PIK3C3, C2CD3, FLT3LG, NEB, AJUBA, NUP205, STX17, TOP2A, SGO2, STK4, ZBTB14, TBX2, YIPF6, ZNF678, PGLS, PLXNA3, PML, CDYL, GORAB, DCX, EFS, DCAF5, NME4, KARS1, SPAG1, HNRNPUL1, HSD17B10, TEP1, RBL2, POLR1C, PCTP, CLDN15, PCM1, ATP13A5, SEC31A, BICD2, PABPC1L, AFG2B, MLX, ERAP2, CXCR4, BMP2, RHBDF1, MR1, NR2C1, RER1, ALG3, EEPD1, TAOK3, ATP11C, ATAD2B, TPCN2, HBP1, KHSRP, PHF8, ERCC5, MPEG1, ADCYAP1R1, HHEX, BID, TMEM39A, TSR1, ZIK1, BTG2, CASP4, TCF4, SMTN, SPSB1, NAB1, ODF2, LIMS1, ARAP1, ACVR2B, HERPUD2, ZNF555, CCDC88A, UBXN7, ZNF274, LCORL, BLMH, PDIA4, SF3B1, CCAR1, EPHB4, SIN3A, BAZ1B, RIT1, ELN, FBN1, BEND3, VANGL1, SMARCE1, TGIF2, TRIM13, SHMT1, THOC6, ZNF273, CEP95, CTDSP2, OSBPL11, CDK4, RCC1L, RBM3, SNAP23, USP24, ADAM22, SPATA6, NADK, TTI2, GINS4, ZNF207, CCDC167, SIAH1, PLCG1, ADAM17, ZHX2, RAB22A, VPS13C, EPB41L2, BKGD, GINS2, SLC9B1, RPL13, NAV2, ABHD12, GBP1, MOB3A, PIK3C2A, IFT43, AP3B1, SPG21, CALD1, MICB, HNF4G, RHBDD1, PTPRZ1, TWF1, CRAMP1, RIN2, CSF3R, CENPF, ID1, TM7SF3, ATG4A, ARHGAP19, TGIF1, ODR4, TSPAN6, MS4A6A, CASP8, THOC2, ASIC4, TAF4, TMEM167A, COL4A3, XPO4, KLHL5, MAPKAP1, TGFBR1, NSMCE1, STK38, CRKL, NAA40, MYO7A, IKZF1, TBXAS1, ZC3H12C, KANK1, RPS16, TFIP11, NUP153, DNAI4, CCNL1, DAB2, SPEN, NPAS3, AR, CHD2, H3-3B, DUS2, PPP4R3A, LRIG1, PPP1R18, KHDRBS1, KIDINS220, GPR161, SRR, ARAF, AHCYL1, RPL22, KCTD20, KDSR, FAM76B, TNRC6C, ZFP36, BCL2A1, DENND2A, RRP1B, KLHL20, TMEM106B, ABHD3, ST6GAL1, AQR, BTN3A2, TFDP1, TCF7L1, NRAS, PPP4R3B, ABCD4, CPSF2, PTPMT1, SPOUT1, CCDC102B, TUT7, ORMDL2, CTBP2, ADD2, PHC1, WDR59, ASXL1, SRRT, SRSF4, SMCO4, ABCC1, AHCTF1, C6orf47, NABP1, FHDC1, POLR1B, ATF7, YAE1, ZBTB10, ZNF234, MEDAG, FAM13A, ADAP2, IGFLR1, MARCKS, CCNB2, EPHB1, TNRC6A, CEP128, ASAH1, ZNF76, STYX, BCL6, RAD51D, PGPEP1, ZNF226, RPLP0, MAT2A, GSDME, SSR1, ZNF160, KLF6, GIGYF2, PODN, SMARCC1, CSNK1G1, HNRNPH3, PLEK, CASKIN2, YIF1A

Column: oncotarget-05-12593-s002.xlsx-dysregulated_genes-Step1-Lower_expression
Caption: and 493 down-regulated genes were identified in the step2 from AII to AIII (Figure-1B, **supplementary table 2**)
Genes (996): TTC39A, SLITRK1, TMED8, SOD1, PRB1, TUBG1, GLRB, CTIF, CHMP4B, RAD23B, MAPK6, KLHL12, MOGAT2, PTGDS, HCN1, PARD6A, AP2M1, TRAPPC2L, SANBR, DCLK1, ARL4D, NSMF, NBL1, RAB9B, CCDC3, STOX2, CAMK4, SLC25A44, DLG1, PIP5K1B, L3MBTL2, PPP3CB, YWHAZ, SMIM8, PPP1R3F, MTMR12, NKAIN2, LGALS8, YWHAH, NENF, DLGAP1, TBPL1, NLK, C2orf15, SDAD1, MPC2, FLOT1, MZT1, SLC22A17, ARMC8, SSX2IP, NELL2, PDE4C, LIMK1, MARF1, RASGRP2, TAFA1, ZNF33A, MYCBP2, CAMK2B, THY1, KIFC2, NDUFB4, SLC22A23, SIRPA, HENMT1, KLK10, RANGAP1, GRPEL2, FARSB, FGF12, NBEA, FXYD1, INPP4A, ZNF215, SNX10, OLFM3, MAP3K13, LUZP1, TSPAN5, PLCXD3, ARMCX5, FBXO16, GNAQ, ARPC5L, KCNC4, KCNJ4, NEGR1, PITPNM3, FAM162B, CELSR2, SMPX, VSTM2L, CERT1, GALNTL5, PPP2R5E, MPP7, FBXO3, STX3, ZNF25, SLC41A3, ATP5MC1, YWHAB, SCAND3, DDX54, BHMT, NUP50, INO80D, KCNJ12, DNAJA2, GLS2, KCNK15, ZNF554, OSBP2, NISCH, SLC2A12, PRDX2, MBP, TPGS2, EPHX4, TMEM52, SAMD14, ZC3H7B, FAM162A, SLC35F3, CACNB2, BAIAP2L2, MYH14, KRT17, EXOC6, ZNF385B, ARL6IP5, DOK6, NEDD8, RASAL2, RBM11, C19orf33, KITLG, HPS6, KCNK1, ITGA9, YPEL2, FBXO2, TSPAN2, NDUFB2, FRRS1L, CDH23, DEF8, FUT1, PDXK, CYP19A1, NAGPA, EFNA5, CORO2A, STMN3, PEX14, GPRASP1, MCF2L, FKBP3, USP25, NGB, MTURN, RAB39B, EPN3, FAM234B, MAFK, GNG7, NF2, DHDH, NECTIN1, HDAC5, LRRTM1, TESC, NEURL1, ADRA1B, EIF5, HINT1, CACNA1G, FBXO40, ABHD17A, UBE2N, PAK3, ACTR3B, PRR4, FLRT2, USP11, CCDC177, SIRT5, RASGRF1, COX17, UHMK1, WIZ, ADCYAP1, ZDHHC8, PNMA6A, NRXN3, BAIAP2, CNTN4, BEX5, LRRC75A, OLFM1, MED8, C1orf52, MOSMO, CABYR, DMRT3, LY6H, SNX25, FAM241A, CAND2, DRC4, FOXP1, ATP1A1, CADPS, MED31, PCSK1, ATP5PD, UBE3A, TANGO2, ITPR1, ARG2, FAM174B, RAB3GAP2, NDUFB10, GLRX2, NDUFB8, CDKN2D, CPTP, NXF2, MAP3K10, KLF16, LMTK2, FBXL18, ARL15, KPNA1, SHROOM3, KCNK3, BCL11A, C9orf40, CSHL1, RTCA, RPP25, MCHR2, TMEM59L, PPP2R2D, L1CAM, FBXO31, RAB37, ARHGAP32, FGF18, ADAM11, TRAPPC9, PAIP1, TMEM178A, EID2, TAF6, PTS, KATNAL1, SLC25A32, SPIN1, SV2B, TUBA3D, PPM1E, TACC1, CPNE6, LMOD3, STX1B, EPHB6, ATP6V1G2, C19orf12, CUL7, NKIRAS1, OR2L13, MTMR6, NUDT14, KLHL14, DNM1L, RABL6, PRR7, MTHFR, KIF17, ARMC10, KLHL1, OXR1, RNF11, FOXC2, FLRT3, POLR2C, NDST1, MICAL2, HIVEP2, SLC25A23, SQLE, PRR16, INPP5A, MAN1A2, NKRF, PKM, PCDH9, BMERB1, ZNF771, LZTS1, VPS53, FBXL17, PLCH2, ACSL3, SDHAF4, HMGCR, SGPP2, TBC1D13, SLF1, PNMT, INSL3, NAV3, CELF4, CFAP92, HS3ST5, VAMP1, NSFL1C, RND1, NCEH1, BSCL2, PRKCB, TRPM6, GAD2, PDPK1, STXBP5, ATP6V1C1, SOCS5, PSD3, ZFR2, CLTC, LRRC2, CHCHD4, KCMF1, SLC7A4, HABP4, RTN4IP1, ME3, SELENOH, SIRT3, ATP5MC3, CLTA, SOBP, GATB, CDRT4, ZC2HC1A, RNF208, SMARCA2, TMEM65, REEP1, REPS2, HSP90AA1, CCDC32, TGOLN2, NDUFS2, LPCAT4, GARNL3, KCNH5, KLHL18, CHCHD7, FH, MAGI1, BTBD9, PTER, KCNV1, NPTXR, MRPL55, TOM1L1, EPHA7, TOLLIP, BCL2L2, FKBP8, TBC1D24, CRP, ABRACL, DNAJC21, TMEFF2, GPD1L, KCNIP4, DNAJA4, GPRIN1, MRPS22, PPP6R2, EIF1B, ELK1, TUBA1B, ARL8B, CLTB, FAHD2A, C12orf76, PAFAH1B1, KIF21A, CDADC1, KCNG1, GRK6, ABTB1, HTR5A, ACYP1, SLC8A2, CAMK2N1, SLC16A7, USP7, PTPN3, ATP2B1, NFE2L1, ODF2L, TMEM38A, PRNP, MPL, SHFL, NKAPL, MAT2B, FAM131A, MRPS9, GRIK1, SLC32A1, TMEM268, MOXD1, EIF5A2, KY, LPIN2, AK1, CRYGD, SYCE1, NEXMIF, CLPTM1, COX6A1, FGFR1OP2, CMIP, MDH1, CREB3L1, RBP4, KLC1, ACTR1B, PCP4, HRAS, VAMP2, ANKRD24, SIPA1L1, EPOP, RNF14, PTH2R, NTAN1, MYRIP, CADM3, MAGIX, ACOT13, ZNF280B, FGF5, LMO4, POLR1D, TSPYL5, C11orf87, PARP2, CDC27, ANK1, MRPL30, FYRD1, C2orf69, GRIPAP1, FRS3, FGF14, APBB3, HTT, LARP1, ECPAS, ARHGAP20, SLC25A12, RNF157, MAPRE2, OCIAD2, NGEF, ST8SIA3, H1-7, U2AF1L4, CDH4, PIP4P2, LRATD1, OGDH, SGSM1, GRPEL1, CDC42SE2, LHPP, USP31, CRELD1, CACNA1E, ZDHHC21, CHRM3, DLC1, IDS, USP33, KLHL3, MAPK11, IAH1, ACYP2, RASL10B, CRACDL, PCMT1, CTRB2, PAPPA2, ELMO1, IRF2BP1, ACTL6B, TBC1D9, ARHGEF11, PPP2R2C, ASPNAT, ZFAND2A, PEX16, ENO2, PHYH, EPHA4, RTN4RL1, FAM171B, ATP6V1D, DGKZ, MAP2K4, CARTPT, MTARC2, MESP1, RAPGEFL1, THRB, STYK1, FAM219A, GAD1, DLAT, KCNC1, PCNX2, NQO2, RGS20, QTGAL, IFTAP, MYT1L, MMAB, ATP5ME, BCAS4, TP53I11, TM2D3, ANKS1B, SLC25A42, B4GALNT3, PABPC1L2B, DBF4B, PLCL2, TAF9, TCEA2, CACNA1C, EGR4, ASPHD2, CCM2, AJAP1, FBXO9, PI4K2A, ATL2, RNGTT, RAB3B, UBE2B, ALKBH6, DLX1, ATP2B3, GRIN1, RXFP1, NRL, TMEM25, CDIP1, KALRN, PPP2R5B, SOWAHA, SERTAD4, COA6, GRM8, ALDOB, DNAH6, JCAD, NIPAL2, SVOP, MIEF2, ARL6IP1, SYT7, FBXL14, SYT4, RFFL, RS1, CLASP2, NRIP3, SPMIP6, ARV1, BNIP3, LPAR3, NEFM, CDK17, EPHA10, ZNF71, KCNN1, VPS26B, FBXW7, HTR2A, NAPEPLD, CLIP4, AP2S1, FAM50B, TBC1D25, NCKIPSD, JPH3, GFOD1, DNAJC6, KSR2, ULK1, PRKAR1A, TSPYL4, KIAA1217, PRKAR1B, NDUFB1, NIPSNAP1, DRG2, GSK3A, QPCT, PLIN5, PANX2, BBS7, BDH1, UBALD1, LY6E, DUSP8, MAPK13, ASH2L, KIF5C, MAFG, STX7, ARHGEF12, XKR4, RHOBTB2, CALM2, MRPL41, YDJC, CTXN1, TIMM23, ATP1B1, PBX2, PFDN6, SH2D3C, PPIA, COXFA4, MBNL2, UBE2W, PTPRN2, STPG1, SHANK2, AURKAIP1, CHORDC1, RNMT, TRIM10, GPRASP3, NOS1, SLC39A3, ITPK1, KRT5, CTBP1, EPCAM, BEX2, SCAMP1, LAMP2, BRSK1, SLC6A13, TBC1D30, CHD5, ATF7IP2, FAM43B, HOMER2, UQCRH, SCAMP5, GADD45GIP1, DCAF4, PFDN1, OCA2, SLC25A11, OPRK1, PDP1, PAH, API5, CDH22, RPRML, NELL1, CYP26B1, ARPP19, NTNG2, SLC17A7, C1D, RGS5, ANK3, GPR162, PDE4A, GABBR2, GRK5, RASGRF2, FAM20B, NR2F6, SERGEF, EIF4E3, TMEM127, PCDHGC5, ATG7, TTBK2, ATRX, WASF1, PPFIA2, HMGCLL1, FGA, ADSS2, EBP, KCTD2, AIFM3, HRH3, DMTN, EPHA5, CELF5, CACYBP, PPP1R7, PPFIA3, APP, ARHGAP44, TAC1, HLF, SLC3A1, TF, ICA1, FABP6, MRPS25, TBC1D9B, PLPPR4, HR, SLC1A6, APBA1, MAP1A, ANKH, MTCL1, CRHR1, COA7, G3BP2, SBNO1, SNAP47, SH3BGRL2, LYRM4, PPP1R14C, DNAJA1, ATP6V1H, SCG2, MOAP1, SUMO1, BMAL2, SERHL2, STRBP, RAB6A, RALBP1, HID1, HDGFL3, MAGEL2, TOM1L2, CUX2, RAB36, SHISAL1, PSEN2, PITHD1, FRMPD4, SLC30A3, CCDC6, FLCN, CASKIN1, EPHA3, HSPA12A, RAPGEF2, TNXB, RTN4, ABHD12B, PTPRK, PAX8, TRIM37, ZNF483, PIAS2, PRICKLE1, EIF1, PPP1R21, BLOC1S2, EXOSC6, NCDN, KCNAB2, SLBP, PRKACA, NDRG3, FRAS1, SSU72, SKP1, GABRD, AMN1, ARMC9, ECHS1, GRSF1, NNAT, SRC, CSTPP1, CDKL1, OAT, PDHX, DPF1, FABP5, ARL6, RGS7, SVIP, APEH, DKK3, ANXA11, TMEM70, NPM2, SCN2B, SLIT3, NDFIP2, RAPGEF5, ETS2, PALM2AKAP2, KCNK12, CPEB1, MIGA1, LBX1, NPAS2, FNDC5, PPM1A, GGCT, HSPH1, GRIP1, ADCY1, ATP2B2, ANO3, TMEM31, GLS, FOXRED2, CNTN6, STXBP6, TTC39C, ZNF335, LIN7B, MCF2, MFN2, CFAP74, LPGAT1, NAP1L3, KNDC1, FZR1, SYT5, NOL4, KLF8, UBXN10, SNX21, PPP6R1, PPP1R16B, RTP1, NPAS1, DYNLL1, TMX4, SPRYD3, MRPS18C, CITED2, COPS3, ADAM23, NRXN1, GREM2, PNMA2, KIF1A, LYSMD2, DSTN, GLCE, B3GNT2, ISCA1, ELOVL6, HBQ1, TRIM23, OLA1, LNX1, TPI1, PARVB, CAMTA1, AMER3, GABRB3, FKBP1A, OR8G1, USP32, KRT19, COL10A1, KCNC2, HMCES, FABP3, KCNS1, CAMSAP3, WNT2, NIPSNAP3B, PABIR1, SHANK3, CERS6, NUAK1, LY6D, CTXN3, DLG3, SCN1A, PGM2L1, PTPRR, OPCML, LDHA, COPRS, CDR2, MAGEE1, RASA2, SERINC3, SLC6A15, SYT12, ARHGEF7, ZNF444, NDOR1, NSG1, DAGLA, PCDH8, EVI5L, HYCC2, AVL9, DBNDD1, SFRP1, MORF4L1, LARGE1, EFNB2, ILRUN, PIGK, COX11, FGF9, DCLK3, RAB40C, EFNB3, LINGO2, UBQLN1, DRP2, CCNO, ACOT4, PRKCE, CACNA1I, OSBPL10, AGAP3, ALPG, CYB561, FAR2, PTK2B, SEC23A, YPEL1, RIMS2, CDS1, NUDT18, PAK1, ARF1, ARF3, CALB2, MAPK1, SLC4A8, C1orf115, LGI2, ACOT7, NPY2R, SGTB, SRPK2, CDK20, UBE2Z, PPME1, CAMKK1, UQCRC2, POP4, FDFT1, NXPH2, THAP4, MAP3K12, AGTPBP1, OAZ1, COPS5, SNAP25, SH3BP5, TPM3, CXCL14, RAB3GAP1, PHIP, ATP6V1B2, BTBD1, TYRO3, JAKMIP1, DDX24, STXBP5L, ITPKA, LRFN5, ADCY5, PAIP2, WFDC2, TRIM66

Column: oncotarget-05-12593-s002.xlsx-dysregulated_genes-Step2-Higher_expression
Caption: and 493 down-regulated genes were identified in the step2 from AII to AIII (Figure-1B, **supplementary table 2**)
Genes (369): RER1, ACTN1, IGFLR1, LPCAT1, KLHL12, FCER1G, DDX27, CTSC, SSH1, GOSR2, APLN, ECSCR, PSMD7, HLA-F, RETREG3, PKIB, PPA2, GFAP, RUNX1, NNMT, SNRPB2, TYMP, DPY19L1, S100A2, PIGC, CYB561D1, ATL3, MYO9B, SH3PXD2B, NADK, GNS, PSMB7, WIPI1, EEF1AKMT3, ATAD2, CHEK1, TNFRSF1A, VPS16, CDCA3, RNF166, CKAP4, SUMF2, PLEKHA8, TAP2, FKBP1A, C1QA, AK2, C1RL, WDR41, SAP30L, ZSCAN5A, MCM6, MGST2, PATL1, PCLAF, SDF2L1, MTMR11, PRPF4, ANP32A, ABRACL, MREG, CUL5, TRIM14, PPARD, HSPA6, APOL2, TP53RK, RPS19, CAPZA2, FANCD2, CLP1, HLA-DPA1, MANF, ZDHHC24, PSMB4, RPL37A, PELO, PCNA, DTYMK, SNF8, SRP19, COQ10B, ZNF367, PTP4A2, SOCS3, SRD5A3, MYO19, GGCT, RPS6KA3, HLA-C, SLC47A2, STEAP3, TMT1B, MFSD12, NOP10, RPL26L1, RRAGC, FLAD1, SURF4, SP110, CIITA, XRCC5, CD86, DLGAP4, ST8SIA4, RBMS1, CD276, NPC2, SNX5, SLC30A6, CCNL2, ZPR1, EMILIN2, PEX13, BLVRA, RNF145, POLR2H, SOD2, C9orf40, MAPKAPK2, C1orf54, FOSL2, GSTK1, SELENOH, DHDDS, PDK3, SERPINA5, OPA3, RUFY3, SYNPO, SLC60A2, EIF1AD, PIK3R3, HLA-E, GAS2L3, TUBB, MYL6, FDXACB1, HS3ST3B1, TMEM51, SNRPG, NUP62, HLA-A, HRH1, MYCBP, TMEM164, PSME2, UBA52, HSPB1, SPCS3, GLIS3, EIF4E2, CDC42, OSBPL3, DPY19L4, SPOCD1, HOXA10, EIF3M, RPL35, COMMD7, S100A4, SIGLEC7, HLA-G, UGCG, TMSB10, IGF1, CTSB, HLA-DOA, APOL6, NAMPT, SLA, COPA, ATP1B3, BCL10, G6PD, TRAF7, ATP11A, S100PBP, SLC2A8, IFI30, UBAP2L, NRM, RFTN1, CYRIB, SLC9A8, CHIC2, TBX15, TGFB1I1, DENND1A, PTP4A3, QTGAL, XPR1, AKR1A1, NETO2, TFG, RTTN, POP4, ELF4, NOL8, DTNBP1, CASP8, RABEPK, GINS4, ARL4C, PSEN2, KLF10, KCMF1, TMEM68, ZKSCAN4, PPIC, ERCC1, HLA-DRB4, ITGB2, PLPP5, GIMAP6, C1orf226, TPM3, RPL12, TRIM21, GCLM, GYS1, OXLD1, SERPINA1, ALG9, MED28, CD4, APEX2, CCDC15, REXO2, NPM1, CYTH2, SEC61B, KCNMB1, P4HA2, ST14, DYNC2I2, ERGIC1, SAMD9, EDEM2, CD300A, NXT1, SCNM1, RPS20, LY86, C6orf141, SLC39A7, KMT2A, PSMB2, CKLF, NRG1, PLXND1, METTL1, MAN1C1, NMT1, FGFR1, KIRREL1, FGG, KPNB1, GRB2, BACE2, COMMD5, HMOX1, CCDC167, CARNMT1, CNIH4, ALG14, TRADD, RPS10, GEMIN6, EIF2B5, STAT3, SMARCE1, TSPAN2, GPX7, TUBB6, RB1, DPP3, B4GALT7, TAF5L, PSME1, S100A6, SEC31A, LAMC1, MTFR2, NFAM1, UBE2L6, ENSA, WDR1, CYB5R3, ETS1, CASP4, SSR3, KLRG1, ROBO2, WDR54, MAST2, IGFBP3, EMG1, F11R, ARF6, POGK, CYBC1, CNPY3, CKS1B, TMEM60, C19orf12, KDELR2, ATP5MG, HINT1, IER5L, MDP1, DPYD, LMNB1, SRSF6, MICB, FRMD8, OAS1, MROH1, RNASE2, BST2, PLSCR1, KRTCAP2, TMEM248, MSL3, PREB, FAM20C, TIMM8A, PHF19, FADD, TIMP2, CEBPG, POLR1H, TOR3A, GNG5, THSD7B, GPN1, DERL2, LRRC55, DUSP12, AVIL, CCDC181, MSANTD3, RAC2, LAPTM4A, GLA, SRPRA, S100A11, HM13, UBE2F, MRTFA, MRPS15, KLHDC8A, CALHM6, VIM, GM2A, APH1A, MFNG, AFF4, SLC35F6, TIMM8B, FBXW2, UQCC2, POLH, CCND2, HS2ST1, APOL4, KTI12, CIAO2A, RAPGEF6

Column: oncotarget-05-12593-s002.xlsx-dysregulated_genes-Step2-Lower_expression
Caption: and 493 down-regulated genes were identified in the step2 from AII to AIII (Figure-1B, **supplementary table 2**)
Genes (483): NDFIP2, GCC2, CELF2, ABHD6, TMCC1, PPM1A, CRYZL1, TSC22D2, ADGRF1, GSK3B, DCT, SOX3, GPHN, TRPM3, CCDC148, FOXP2, MYO10, TEF, SMOC1, SLC24A2, EBF1, GLUD2, IKZF1, MPPE1, MTMR7, ST13, DYNC1H1, SLC9A6, MIB1, SLC38A10, DAPK2, NR1D2, WNT3, ZNF396, ZRANB1, CDH7, CD22, BACH1, CLASP2, RNF141, SYT11, L3MBTL1, KCNA2, PRSS35, PHLPP1, NISCH, TRIQK, SPSB3, ZSWIM8, ACVR2B, PCDH9, FSD1L, PRLHR, ARPP21, NRIP2, SGSM1, KANK1, RABGAP1L, CNTN1, HSPA12A, ERBB4, CCDC13, VWDE, RPL15, HIF3A, GARNL3, AKT3, DBT, EPHB1, PPP2R5C, CES4A, CARD14, ZSWIM6, SLC25A27, MAP1LC3B, UBR3, RABEP1, PDE11A, SLC6A1, PDE4DIP, ADGRA3, PTPRD, RAB9B, MCUR1, KIAA1755, ZNF25, ASPH, TMEM170B, FLRT2, FUT9, RAB5A, ZBTB46, IL6ST, HIPK2, MAPK8IP3, LRRC20, RPRD1A, CNTNAP5, NDUFS1, ZNF449, DSTYK, SLC4A4, FRMD4A, GNAQ, MOB3B, RAPGEF4, TLE1, TMT1A, MEGF11, MFSD6, KIFBP, ATP6V1C1, ULK2, HKDC1, NPAS3, TRIM23, SERP1, FGF12, HNMT, CLN8, CCPG1, MAP4, MADD, SLC7A1, ARL8B, SREK1, TNFRSF21, MEDAG, OGA, ZSCAN20, PARD3, TRPM6, STON2, SCD5, RNF31, GRIA4, PUM3, HDAC4, NTRK3, SCAMP1, UBR4, GYG1, SLC44A4, SIGLEC8, HSF4, FSTL5, FOXP1, SIRPA, TSPOAP1, KCNQ5, RIMS1, AMOTL1, TAF3, UNKL, CDC37L1, ASB3, SLCO1A2, PRKAG2, NALF1, SCARB2, KCNB1, WDFY3, DNAJC27, ADCY2, PIK3C2A, TTC7B, FAM169A, RUNX1T1, HAPSTR1, DMAC1, CRBN, ANKRD12, CAMK2N2, HACD3, SYNGAP1, PCDH7, DDX24, CLCN4, HEY2, NTM, DOCK9, S1PR1, SCRN2, AFDN, USP46, PPP2R5A, KLF1, MYH10, GKAP1, MLLT3, P2RX6, RAD21, GORASP1, POU3F4, TF, FYRD1, CSMD1, LPL, PNPLA8, KRT27, SPTBN1, KLHL36, SSTR2, TRAK1, MTUS1, SPEF2, SLC15A2, EHMT2, CEP68, ANKRD28, RMDN2, KLF12, CLIC5, CSGALNACT1, MON1B, MTA3, ZFPM2, FNDC3A, KNDC1, PSME3IP1, ST7L, NEBL, ARL3, NTRK2, COL4A3, SLC22A7, SLC30A10, MAP3K5, ZNF483, TMEM245, PDLIM5, CRYL1, TNKS, TNRC6C, TMEM41B, AKTIP, ATP2A2, PRKCI, ATP13A4, ASB8, SC5D, C11orf21, TMOD2, CALN1, SELL, CNKSR3, RAB28, CFC1, USP30, NALCN, GPAM, TARS3, OMG, MARVELD3, ELAPOR2, SAR1A, FGFR2, SPX, SNRPN, TMLHE, POU6F1, GFRA1, CLDN18, PLPP3, MAGI1, ASXL2, EIF4A2, ZNF839, ECPAS, GCLC, MBOAT2, VEPH1, CEACAM7, ZNF395, TTN, ZBTB18, IL1RAPL1, RIDA, NMT2, GGT7, KIF6, RCBTB1, TSHZ1, TNIK, ZSCAN18, BCL2L14, WWP2, LDLRAD4, PXK, PBLD, GNPTAB, CSNK1G1, ZFP28, LRRN3, PTPN11, NKRF, SLC6A7, RGCC, VAT1L, GABRG1, HUWE1, GNAI1, CUL3, CRY2, ADHFE1, KLHL23, ADIPOR2, FAM217B, RFTN2, EXOC3L4, SMAD9, ADAM20, FTCD, KYAT1, PRKACB, SRI, BTRC, OXR1, CACNA1D, GRK3, SLC24A1, SYT15, ATAD1, MYCBP2, PHF20L1, NCAM1, HID1, RIN3, FBXO9, SARDH, TUB, NFYB, WIPF2, FMO5, GNAO1, HSP90AA1, RIPOR2, SBF2, NBEA, DDX51, NAV3, TSC22D1, PIK3IP1, DACT3, ZDHHC21, DICER1, ASTN1, NR3C2, BRWD1, ESR1, HPSE2, TMEM100, RPS6KA5, HOOK1, UBE2G1, WWOX, CASR, VSTM4, DZIP3, CHD6, EXD3, PPP1R9A, RAB11FIP2, MGAT4C, KIAA1143, ANK1, FAM171A1, ADGRL1, CLIP3, KLF15, ARFGEF3, N4BP2L1, NET1, CCSER2, GRID1, DDX42, CDC14B, ZNF160, PRP4K, SLC44A2, ZNF554, PLEKHG3, GALNT13, KLHL32, PSEN1, MIGA1, VPS53, DDHD1, PRKN, DIPK2A, ZNF24, EPM2A, SLC12A6, PHLPP2, ZNF287, PCDHGA3, MMAB, KSR2, PPARA, PRR18, DLG1, ANKFY1, ICA1L, GABRB3, B3GALT2, USH1C, OPA1, DNAJC18, PON3, SFRP2, TRIM62, FAM199X, FBXW4, ATP4B, GNL1, CHRNA4, DCAF5, USP54, NOG, ATP9A, ACADSB, CRTC1, ST3GAL6, TRIM2, TBC1D5, ZFHX4, AVP, MYH14, ADGRB3, SSTR1, TOR1AIP1, AXIN2, BMPR2, EDA, PDK4, TTBK2, TET3, DNAH1, DNAJC12, PLCB1, WNK2, FGF10, ELMO2, CLIP4, LIFR, MAP7, SCAPER, IL17D, PHKA1, CCDC171, TNK2, RPL37, ASCC1, GNAL, MRO, ZNF148, TRPV6, SPAG11B, ATRN, FLYWCH1, RABGGTB, KAT2B, INF2, EZH1, FASN, GABBR1, CCDC174, FOXO3, UNC80, PAPSS2, ARMC5, C14orf132, IGIP, ASF1A, AKAP11, SLC1A4, RHOF, NT5DC3, ADD1, RELN, ANKRD44, RERE, ARPP19

Column: oncotarget-05-12593-s002.xlsx-Candidate_genes-Unnamed_1; oncotarget-05-12593-s002.xlsx-Candidate_genes-Unnamed_6; oncotarget-05-12593-s002.xlsx-Candidate_genes-Unnamed_11
Caption: and 493 down-regulated genes were identified in the step2 from AII to AIII (Figure-1B, **supplementary table 2**)
Genes (29): GPX7, TOR3A, AKAP11, GNG5, SMARCE1, PCLAF, PLSCR1, C1QA, POLH, HM13, CCDC167, NRM, PCNA, CLASP2, RAB11FIP2, DTYMK, FLAD1, EDEM2, TEF, TGFB1I1, DUSP12, CHEK1, GYS1, WDR1, MYCBP2, GABRB3, CKLF, KDELR2, NXT1
